Gene lists read by software from the paper's tables and supplementary files (Rummagene). Names were converted to human gene symbols, whatever the organism studied; row order is not kept.

Genes (7): IL4, IL12A, IL17A, IL5, IL10, IL22, FOXP3
Column: 41598_2019_Article_56415.nxml--Unnamed_0
Caption: and transforming growth factor beta (TGF-β) (Treg-driven cytokines) between SDB and OME patients (Table **3**)  Expression levels of signature cytokines in patients with adenoid hypertrophyIL-12AIFN-γIL-4IL-5IL-17AIL-22IL-10TGF-βRORγtFOXP3

Paper: PMC6934741
